Paper: PMC3079806
Gene lists read by software from the paper's tables and supplementary files (Rummagene). Names were converted to human gene symbols, whatever the organism studied; row order is not kept.

Column: v1.xml-Table_1-Human_ortholog
Genes (6): CYP1A2 CYP2A6 CYP2C19 CYP2E1 CYP3A4 MGST1
